Paper: PMC4270765
Source: Rummagene, which extracts columns of genes from supplementary tables. Genes are given as human symbols even where the study used another organism, and not in the table's order.

Column: pone.0115392.s007.docx-0-Gene_Symbol
Caption: significantly upregulated or downregulated more than three-fold in all 3 samples are listed in **S4 Table**  Genes Upregulated (MSCGM-CD>MSCGM) or Downregulated (MSCGM-CD<MSCGM) by 3-fold. (DOCX)  Click here for additional data file
Genes (18): ZNF365, COL6A1, MLPH, HMGCS1, ACAT2, KIAA0408, HTRA1, GLI3, RERG, CACNA1G, PCDH9, CKMT2, BEAN1, VAV3, NTNG2, JAKMIP2, MC1R, OGDHL

Column: pone.0115392.s007.docx-0-Gene_Symbol_1
Genes (21): KLHDC7B, IL12A, FST, CRELD2, NUCB2, HSP90B1, IGFBP5, HSPA5, MANF, SLC37A1, PVR, FICD, PLCB4, UGCG, HERPUD1, CHDH, PDIA4, DYSF, CEACAM19, LMAN1, TMEM50B

Column: pone.0115392.s006.docx-0-Gene_Symbol
Caption: and NANOG, were not differentially expressed between MSCGM and MSCGM-CD conditions (Fig. 5 and **S3 Table**)  Embryonic Stem Cell Marker Genes Upregulated in MSCGM-CD medium. (DOCX)  Click here for additional data file
Genes (33): TH, DCN, IFITM1, BRIX1, NANOG, SFRP2, SEMA3A, EDNRB, COMMD3, CD9, NGFR, FOXD3, IL6ST, GRB7, NUMB, IFITM2, NR5A2, FGF5, CRABP2, IGF2BP2, LIFR, NR6A1, KIT, POU5F1, GAL, GABRB3, DIAPH2, CCL2, TERT, DNMT3B, REST, CTNNB1, PTEN
